Paper: PMC10351381
Gene lists read by software from the paper's tables and supplementary files (Rummagene). Names were converted to human gene symbols, whatever the organism studied; row order is not kept.

Column: fendo-14-1215772.pdf-0-Factors
Genes (12): HES1 IRF4 KLF11 MECOM MRTFA NRIP1 PLAC8 PRDM16 SIRT1 SMAD3 TBX15 TFAM

Column: fendo-14-1215772.pdf-1-Factors
Genes (5): NCOA2 TLE3 TWIST1 USF1 ZNF423

Column: fendo-14-1215772.pdf-2-Epigenetic_regu-_lators
Genes (12): DOT1L EHMT1 EHMT2 HDAC11 HDAC3 HDAC9 KDM1A KMT2C SIRT1 SIRT2 SIRT3 SIRT5
